Gene lists read by software from the paper's tables and supplementary files (Rummagene). Names were converted to human gene symbols, whatever the organism studied; row order is not kept.

Genes (62): BRAF, IKZF3, FRMPD2, TP53, PIM1, CDKN1B, H4C5, BCL7A, SF3B1, CYLD, ATM, SGPP1, TRAF3, IRF1, TCL1A, RPL5, CCND1, ATP5F1D, SAMHD1, DUSP2, TENT5C, INSYN2A, ACTG1, EEF1A1, HOOK1, FIP1L1, IGLL5, HNRNPA2B1, FGFR3, HNRNPU, NFKBIA, H1-4, IRF4, DDX5, LTB, PTPN11, PRDM1, H1-5, RFTN1, PRKD2, TGDS, EHD1, SETD2, SP140, RB1, DIS3, MAX, H1-3, KRAS, TRAF2, RNASEH2C, ANKRD9, FKBP14, EGR1, EFTUD2, RASA2, ZNF292, NRAS, SMU1, KLHL6, IKBKB, SP3
Column: 41588_2025_2196_MOESM4_ESM.xlsx-ST2_MutSig2CV-Unnamed_1

Genes (16): AMN, SDCCAG8, TRAF3, PRR14L, SP140, NSD2, PRSS2, SP140L, GPR180, RB1, CDKN2C, IGLL5, DIAPH2, EMSY, WWOX, MFF
Column: 41588_2025_2196_MOESM4_ESM.xlsx-ST9_SSVGAR_structural-Unnamed_1

Genes (27): BCL6, IRAG2, STRIP1, BCL7A, CCND1, TXNDC5, LPP, SERPINA9, GRIK5, ACTB, NFS1, PPP1CA, WDR74, FAM81A, ILF2, BTG2, EGR1, MYO1E, DNMT1, BMP6, BACH2, PAX5, IKZF3, SYBU, DTX1, IGLL5, RFTN1
Column: 41588_2025_2196_MOESM4_ESM.xlsx-ST10_DIG_non-coding-Unnamed_4

Genes (5): RAB13, SNAPIN, S100A6, ILF2, S100A4
Column: 41588_2025_2196_MOESM4_ESM.xlsx-ST12_1q21_expr_in_CoMMpass-Unnamed_1

Paper: PMC12165861
